Paper: PMC13672047
Gene lists read by software from the paper's tables and supplementary files (Rummagene). Names were converted to human gene symbols, whatever the organism studied; row order is not kept.

Column: 41551_2026_1801_MOESM5_ESM.xlsx-Figure_3l-Unnamed_0
Genes (17): ABCB1 ABCB4 ABCC1 ABCC2 ABCG2 CAT GPX1 MT1A MT2A SLC11A2 SLC2A1 SLC2A3 SLC39A14 SLC39A8 SOD1 TRPV2 TRPV4

Column: 41551_2026_1801_MOESM5_ESM.xlsx-Figure_3m-Unnamed_0
Genes (12): CAT CCN2 CLDN5 COL1A1 COL1A2 FLT1 FN1 ICAM1 KDR PECAM1 SOD1 TIMP1
